Paper: PMC10354027 (part 1 of 2)
Source: Rummagene, which extracts columns of genes from supplementary tables. Genes are given as human symbols even where the study used another organism, and not in the table's order.

Column: 41467_2023_39765_MOESM11_ESM.xlsx-2a-Assay; 41467_2023_39765_MOESM11_ESM.xlsx-S1b-Assay; 41467_2023_39765_MOESM11_ESM.xlsx-S3a-Assay; 41467_2023_39765_MOESM5_ESM.xlsx-Sheet1-Protein
Caption: proteins are relevant to the specific classification problem and to which extent. In Fig. **3**  Supplementary data 3
Genes (1454): AARSD1 ABHD14B ABL1 ACAA1 ACAN ACE2 ACOX1 ACP5 ACP6 ACTA2 ACTN4 ACVRL1 ACY1 ADA ADA2 ADAM15 ADAM22 ADAM23 ADAM8 ADAMTS13 ADAMTS15 ADAMTS16 ADAMTS8 ADCYAP1R1 ADGRB3 ADGRE2 ADGRE5 ADGRG1 ADGRG2 ADH4 ADM AFP AGER AGR2 AGR3 AGRN AGRP AGXT AHCY AHSP AIF1 AIFM1 AK1 AKR1B1 AKR1C4 AKT1S1 AKT3 ALCAM ALDH1A1 ALDH3A1 ALPP AMBN AMBP AMFR AMIGO2 AMN AMY2A AMY2B ANG ANGPT1 ANGPT2 ANGPTL1 ANGPTL2 ANGPTL3 ANGPTL4 ANGPTL7 ANKRD54 ANPEP ANXA10 ANXA11 ANXA3 ANXA4 ANXA5 AOC1 AOC3 APBB1IP APEX1 APLP1 APOH APOM APP APRT AREG ARG1 ARHGAP1 ARHGAP25 ARHGEF12 ARID4B ARNT ARSA ARSB ART3 ARTN ASAH2 ASGR1 ATF2 ATG4A ATOX1 ATP5IF1 ATP5PO ATP6AP2 ATP6V1D ATP6V1F ATXN10 AXIN1 AXL AZU1 B4GALT1 B4GAT1 BACH1 BAG3 BAG6 BAIAP2 BAMBI BANK1 BAX BCAM BCAN BCL2L11 BCR BGN BID BIN2 BIRC2 BLMH BLVRB BMP4 BMP6 BOC BPIFB1 BRK1 BSG BST1 BST2 BTC BTN2A1 BTN3A2 C19orf12 C1QA C1QTNF1 C2 C2CD2L C4BPB CA1 CA11 CA12 CA13 CA14 CA2 CA3 CA4 CA5A CA6 CA9 CALB1 CALB2 CALCA CALCOCO1 CAMKK1 CANT1 CAPG CARHSP1 CASP1 CASP10 CASP2 CASP3 CASP8 CBLIF CBLN4 CC2D1A CCDC80 CCL11 CCL13 CCL14 CCL15 CCL16 CCL17 CCL18 CCL19 CCL2 CCL20 CCL21 CCL22 CCL23 CCL24 CCL25 CCL26 CCL27 CCL28 CCL3 CCL4 CCL5 CCL7 CCL8 CCN1 CCN2 CCN3 CCN4 CCN5 CCS CCT5 CD109 CD14 CD160 CD163 CD164 CD177 CD1C CD200 CD200R1 CD207 CD209 CD22 CD244 CD27 CD274 CD276 CD28 CD2AP CD300C CD300E CD300LF CD300LG CD302 CD33 CD34 CD38 CD4 CD40 CD40LG CD46 CD48 CD5 CD55 CD58 CD59 CD6 CD63 CD69 CD70 CD74 CD79B CD83 CD84 CD8A CD93 CD99 CD99L2 CDC27 CDC37 CDCP1 CDH1 CDH15 CDH17 CDH2 CDH3 CDH5 CDH6 CDHR1 CDHR2 CDHR5 CDKN1A CDKN2D CDNF CDON CDSN CEACAM1 CEACAM21 CEACAM3 CEACAM5 CEACAM8 CEBPB CELA3A CEP164 CEP20 CEP43 CEP85 CERT1 CES1 CES2 CES3 CETN2 CFC1 CGA CGREF1 CHAC2 CHEK2 CHGB CHI3L1 CHIT1 CHL1 CHMP1A CHRDL1 CHRDL2 CIAPIN1 CKAP4 CLC CLEC10A CLEC11A CLEC14A CLEC1A CLEC1B CLEC4A CLEC4C CLEC4D CLEC4G CLEC5A CLEC6A CLEC7A CLIP2 CLMP CLPP CLPS CLSPN CLSTN1 CLSTN2 CLTA CLUL1 CNDP1 CNPY2 CNPY4 CNST CNTN1 CNTN2 CNTN3 CNTN4 CNTN5 CNTNAP2 COL18A1 COL1A1 COL4A1 COL6A3 COL9A1 COLEC12 COMP COMT COPE CORO1A COX5B CPA1 CPA2 CPB1 CPE CPM CPPED1 CPVL CPXM1 CR2 CRACR2A CRADD CREG1 CRELD2 CRH CRHBP CRHR1 CRIM1 CRIP2 CRIPTO CRISP2 CRKL CRLF1 CRNN CRTAC1 CRTAM CRX CSF1 CSF2RA CSF3 CST3 CST5 CST6 CST7 CSTB CTF1 CTRB1 CTRC CTSB CTSC CTSD CTSF CTSH CTSL CTSO CTSS CTSV CTSZ CX3CL1 CXADR CXCL1 CXCL10 CXCL11 CXCL12 CXCL13 CXCL14 CXCL16 CXCL17 CXCL3 CXCL5 CXCL6 CXCL8 CXCL9 DAB2 DAG1 DAPP1 DARS1 DBI DBNL DCBLD2 DCN DCTN1 DCTN2 DCTN6 DCTPP1 DCXR DDAH1 DDC DDR1 DECR1 DFFA DGKZ DIABLO DKK1 DKK3 DKK4 DKKL1 DLK1 DLL1 DNAJA2 DNAJB1 DNAJB8 DNER DNMBP DNPH1 DOK2 DPEP1 DPEP2 DPP10 DPP4 DPP6 DPP7 DPT DPY30 DRAXIN DRG2 DSC2 DSG2 DSG3 DSG4 DTX3 DUOX2 DUSP3 EBAG9 ECE1 EDA2R EDAR EDIL3 EFEMP1 EFNA1 EFNA4 EGF EGFL7 EGFR EGLN1 EIF4B EIF4EBP1 EIF4G1 EIF5A ELOA ENAH ENG ENO1 ENO2 ENPP2 ENPP5 ENPP7 ENTPD2 ENTPD5 ENTPD6 EPCAM EPHA1 EPHA10 EPHA2 EPHB4 EPHB6 EPHX2 EPO EPS8L2 ERBB2 ERBB3 ERBB4 ERBIN EREG ERP44 ESAM ESM1 EZR F11R F2R F3 F7 F9 FABP1 FABP2 FABP4 FABP5 FABP6 FABP9 FADD FAM3B FAM3C FAP FAS FASLG FBP1 FCAR FCER2 FCGR2A FCGR2B FCGR3B FCN2 FCRL1 FCRL2 FCRL3 FCRL5 FCRL6 FCRLB FEN1 FES FETUB FGF19 FGF2 FGF21 FGF23 FGF5 FGFBP1 FGFR2 FGR FHIT FIS1 FKBP1B FKBP4 FKBP5 FKBP7 FLI1 FLRT2 FLT1 FLT3 FLT3LG FLT4 FMNL1 FMR1 FOLR1 FOLR2 FOLR3 FOSB FOXO1 FOXO3 FRZB FST FSTL3 FUCA1 FURIN FUS FUT8 FXN FXYD5 FYB1 GAL GALNT10 GALNT2 GALNT3 GALNT7 GAS6 GBP2 GBP4 GCG GCNT1 GDF15 GDF2 GDNF GFAP GFER GFOD2 GFRA1 GFRA2 GFRA3 GGA1 GGH GGT1 GGT5 GH1 GH2 GHRHR GHRL GKN1 GLB1 GLO1 GLOD4 GLRX GLT8D2 GMPR GNE GNLY GOLM2 GOPC GP1BA GP2 GP6 GPA33 GPC1 GPC5 GPKOW GPNMB GPR37 GRAP2 GRK5 GRN GRPEL1 GSAP GSTA1 GSTA3 GSTP1 GUCA2A GUSB GYS1 GZMA GZMB GZMH HAGH HAO1 HARS1 HAVCR1 HAVCR2 HBEGF HBQ1 HCLS1 HDGF HEBP1 HEXIM1 HGF HGS HK2 HLA-DRA HLA-E HMBS HMOX1 HMOX2 HNMT HNRNPK HPCAL1 HPGDS HS3ST3B1 HS6ST1 HSD11B1 HSP90B1 HSPA1A HSPB1 HSPB6 HSPG2 HTRA2 HYAL1 HYOU1 ICA1 ICAM1 ICAM2 ICAM3 ICAM4 ICAM5 ICOSLG IDI2 IDS IDUA IFNG IFNGR1 IFNGR2 IFNL1 IFNLR1 IGF1R IGF2R IGFBP1 IGFBP2 IGFBP3 IGFBP4 IGFBP6 IGFBP7 IGFBPL1 IGSF3 IGSF8 IKBKG IKZF2 IL10 IL10RA IL10RB IL11 IL12B IL12RB1 IL13 IL13RA1 IL15 IL15RA IL16 IL17A IL17C IL17D IL17F IL17RA IL17RB IL18 IL18BP IL18R1 IL18RAP IL19 IL1A IL1B IL1R1 IL1R2 IL1RAP IL1RN IL2 IL20 IL20RA IL22RA1 IL24 IL2RA IL2RB IL32 IL33 IL33R IL34 IL36R IL3RA IL4 IL4R IL5 IL5RA IL6 IL6R IL6ST IL7 IL7R ILKAP IMPA1 ING1 INHBC INPP1 INPPL1 IPCEF1 IQGAP2 IRAG2 IRAK1 IRAK4 ISLR2 ISM1 ITGA11 ITGA5 ITGA6 ITGAM ITGAV ITGB1 ITGB1BP1 ITGB1BP2 ITGB2 ITGB5 ITGB6 ITGB7 ITIH3 ITM2A IVD JAM2 JCHAIN JUN KAZALD1 KCNIP4 KDR KEL KIFBP KIR2DL3 KIR3DL1 KIRREL2 KIT KITLG KLB KLK1 KLK10 KLK11 KLK12 KLK13 KLK14 KLK4 KLK6 KLK8 KLRB1 KLRD1 KRT14 KRT18 KRT19 KRT5 KYAT1 KYNU L1CAM LACTB2 LAG3 LAIR1 LAIR2 LAMA4 LAMP2 LAMP3 LAP3 LAT LAT2 LAYN LBP LBR LCN2 LDLR LEFTY2 LEP LEPR LGALS1 LGALS3 LGALS4 LGALS8 LGALS9 LGMN LHB LHPP LIF LIFR LILRA2 LILRA5 LILRB1 LILRB2 LILRB4 LILRB5 LPCAT2 LPL LPO LRIG1 LRP1 LRP11 LRPAP1 LRRC25 LRRN1 LSM1 LSP1 LTA LTA4H LTBP2 LTBP3 LTBR LTO1 LXN LY6D LY75 LY9 LY96 LYAR LYN LYPD1 LYPD3 LYPD8 MAD1L1 MAEA MAGED1 MANF MANSC1 MAP2K6 MAP3K5 MAP4K5 MAPK9 MAPT MARCO MASP1 MATN2 MATN3 MAVS MAX MB MCAM MCFD2 MDGA1 MDK MED18 MEGF10 MEGF9 MEP1B MEPE MERTK MESD MET METAP1 METAP1D METAP2 MFAP3 MFAP5 MFGE8 MGLL MGMT MIA MIF MILR1 MITD1 MLN MME MMP1 MMP10 MMP12 MMP13 MMP3 MMP7 MMP8 MMP9 MNDA MOG MPHOSPH8 MPI MPIG6B MPO MRPL46 MSLN MSMB MSR1 MSRA MSTN MTPN MUC13 MUC16 MVK MYO9B MYOC MZB1 MZT1 NAAA NADK NAMPT NBL1 NBN NCAM1 NCAM2 NCAN NCF2 NCK2 NCLN NCR1 NCS1 NDRG1 NDUFS6 NECTIN2 NECTIN4 NEFL NELL1 NELL2 NFASC NFATC1 NFATC3 NFKBIE NGF NID1 NID2 NINJ1 NME3 NMNAT1 NOMO1 NOS1 NOS3 NOTCH1 NOTCH3 NPDC1 NPM1 NPPB NPPC NPTN NPTX1 NPTXR NPY NRCAM NRP1 NRP2 NRTN NSFL1C NT5C3A NT5E NTF3 NTF4 NTRK2 NTRK3 NUB1 NUCB2 NUDC NUDT2 NUDT5 NXPH1 OBP2B ODAM OGFR OGN OLR1 OMD OMG OPTC OSCAR OSM OSMR OXT P4HB PADI2 PADI4 PAEP PAG1 PAK4 PAM PAMR1 PAPPA PARK7 PARP1 PBLD PCDH1 PCDH17 PCOLCE PCSK9 PDCD1 PDCD1LG2 PDCD5 PDCD6 PDGFA PDGFB PDGFC PDGFRA PDGFRB PDLIM7 PDP1 PEAR1 PEBP1 PECAM1 PFDN2 PFKFB2 PGF PGLYRP1 PHOSPHO1 PI3 PIGR PIK3AP1 PIK3IP1 PILRA PILRB PKLR PLA2G10 PLA2G15 PLA2G1B PLA2G2A PLA2G4A PLA2G7 PLAT PLAU PLAUR PLIN1 PLIN3 PLPBP PLTP PLXDC1 PLXNA4 PLXNB2 PLXNB3 PM20D1 PMVK PNLIPRP2 PNPT1 PODXL PODXL2 POLR2F PON2 PON3 PPCDC PPIB PPM1A PPME1 PPP1R12A PPP1R2 PPP1R9B PPP3R1 PPY PQBP1 PRCP PRDX1 PRDX3 PRDX5 PRDX6 PREB PRELP PRKAB1 PRKAR1A PRKCQ PRKRA PRL PROC PROK1 PRSS2 PRSS27 PRSS8 PRTFDC1 PRTG PRTN3 PSG1 PSIP1 PSMA1 PSMD9 PSME1 PSME2 PSMG3 PSPN PSRC1 PTEN PTGDS PTH1R PTK7 PTN PTPN1 PTPN6 PTPRF PTPRM PTPRN2 PTPRS PTS PTX3 PVALB PVR PXN QDPR QPCT RAB37 RAB6A RAB6B RABEPK RABGAP1L RAD23B RANGAP1 RARRES1 RARRES2 RASA1 RASSF2 RBKS RBP2 RBP5 RCOR1 REG1A REG1B REG3A REG4 RELT REN RET RETN RGMA RGMB RGS8 RHOC RIGI RILP RNASE3 RNASET2 RNF41 ROBO1 ROBO2 ROR1 RP2 RRM2 RRM2B RSPO1 RSPO3 RTBDN RTN4R RUVBL1 RWDD1 S100A11 S100A12 S100A16 S100A4 S100P SAMD9L SCAMP3 SCARA5 SCARB1 SCARB2 SCARF1 SCARF2 SCG2 SCG3 SCGB1A1 SCGB3A2 SCGN SCLY SCP2 SCRN1 SDC1 SDC4 SELE SELP SELPLG SEMA3F SEMA4C SEMA4D SEMA7A SEPTIN9 SERPINA11 SERPINA12 SERPINA9 SERPINB1 SERPINB5 SERPINB6 SERPINB8 SERPINB9 SERPINE1 SESTD1 SETMAR SEZ6L SEZ6L2 SF3B4 SFRP1 SFTPA1 SFTPA2 SFTPD SH2B3 SH2D1A SHMT1 SIAE SIGLEC1 SIGLEC10 SIGLEC15 SIGLEC5 SIGLEC6 SIGLEC7 SIGLEC9 SIRPA SIRPB1 SIRT2 SIRT5 SIT1 SKAP1 SKAP2 SLAMF1 SLAMF6 SLAMF7 SLAMF8 SLC16A1 SLC27A4 SLC39A14 SLC39A5 SLIT2 SLITRK2 SLITRK6 SMAD1 SMAD5 SMARCA2 SMOC1 SMOC2 SMPD1 SMPDL3A SNAP23 SNAP29 SNCG SNX9 SOD1 SOD2 SORCS2 SORD SORT1 SOST SPARC SPARCL1 SPINK1 SPINK4 SPINK5 SPINK6 SPINT1 SPINT2 SPOCK1 SPON1 SPON2 SPP1 SPRY2 SRC SRP14 SRPK2 SSB SSC4D SSC5D ST3GAL1 ST6GAL1 STAMBP STAT5B STC1 STC2 STIP1 STK11 STK24 STK4 STX16 STX4 STX6 STX8 STXBP3 SUGT1 SULT1A1 SULT2A1 SUMF2 SUSD1 SUSD2 TACC3 TACSTD2 TAFA5 TANK TARBP2 TBC1D17 TBC1D23 TBC1D5 TBCB TBCC TBL1X TCL1A TCL1B TCN2 TDRKH TEK TFF1 TFF2 TFF3 TFPI TFPI2 TFRC TGFA TGFB1 TGFBI TGFBR2 TGFBR3 TGM2 THBD THBS2 THBS4 THOP1 THPO THY1 TIA1 TIE1 TIGAR TIMD4 TIMP1 TIMP3 TIMP4 TINAGL1 TJAP1 TLR3 TMPRSS15 TMPRSS5 TMSB10 TNC TNF TNFAIP8 TNFRSF10A TNFRSF10B TNFRSF10C TNFRSF11A TNFRSF11B TNFRSF12A TNFRSF13B TNFRSF13C TNFRSF14 TNFRSF19 TNFRSF1A TNFRSF1B TNFRSF21 TNFRSF4 TNFRSF6B TNFRSF8 TNFRSF9 TNFSF10 TNFSF11 TNFSF12 TNFSF13 TNFSF13B TNFSF14 TNNI3 TNR TNXB TP53 TP53INP1 TPMT TPP1 TPPP3 TPSAB1 TPT1 TRAF2 TREM2 TREML2 TRIAP1 TRIM21 TRIM5 TSHB TSLP TSPAN1 TST TXLNA TXNDC15 TXNDC5 TXNRD1 TYMP TYRO3 UBAC1 ULBP2 UMOD USO1 USP8 UXS1 VAMP5 VASH1 VASN VAT1 VCAM1 VCAN VEGFA VEGFC VEGFD VIM VMO1 VNN2 VPS37A VPS53 VSIG4 VSIR VSTM1 VSTM2L VTA1 VTCN1 VWA1 VWC2 VWF WARS1 WAS WASF1 WASF3 WFDC12 WFDC2 WFIKKN1 WFIKKN2 WIF1 WNT9A WWP2 XCL1 XG XPNPEP2 XRCC4 YES1 YTHDF3 ZBTB16 ZBTB17

Column: 41467_2023_39765_MOESM11_ESM.xlsx-2c-Upregulated_proteins
Genes (1391): AARSD1 ABHD14B ABL1 ACAA1 ACAN ACE2 ACOX1 ACP5 ACP6 ACTA2 ACVRL1 ACY1 ADA ADA2 ADAM15 ADAM22 ADAM23 ADAM8 ADAMTS13 ADAMTS15 ADAMTS16 ADAMTS8 ADGRB3 ADGRE2 ADGRE5 ADGRG1 ADGRG2 ADH4 ADM AFP AGER AGR2 AGR3 AGRN AGRP AGXT AHCY AHSP AIF1 AIFM1 AK1 AKR1B1 AKT1S1 AKT3 ALCAM ALDH1A1 ALDH3A1 ALPP AMBP AMFR AMIGO2 AMN AMY2A AMY2B ANG ANGPT1 ANGPT2 ANGPTL1 ANGPTL2 ANGPTL3 ANGPTL4 ANGPTL7 ANKRD54 ANPEP ANXA10 ANXA11 ANXA3 ANXA4 ANXA5 AOC1 AOC3 APBB1IP APEX1 APLP1 APOH APOM APP APRT AREG ARG1 ARHGAP1 ARHGAP25 ARHGEF12 ARID4B ARNT ARSA ARSB ART3 ARTN ASAH2 ASGR1 ATF2 ATG4A ATOX1 ATP5IF1 ATP5PO ATP6V1F ATXN10 AXIN1 AXL AZU1 B4GALT1 B4GAT1 BACH1 BAG3 BAG6 BAIAP2 BAMBI BANK1 BAX BCAM BCAN BCL2L11 BCR BGN BID BIN2 BIRC2 BLMH BLVRB BMP4 BMP6 BOC BPIFB1 BRK1 BSG BST1 BST2 BTC BTN2A1 BTN3A2 C19orf12 C1QA C1QTNF1 C2 C2CD2L C4BPB CA1 CA11 CA12 CA13 CA14 CA2 CA3 CA4 CA5A CA6 CA9 CALB1 CALB2 CALCA CALCOCO1 CAMKK1 CANT1 CAPG CARHSP1 CASP1 CASP10 CASP2 CASP3 CASP8 CBLIF CBLN4 CC2D1A CCDC80 CCL11 CCL13 CCL14 CCL15 CCL16 CCL17 CCL18 CCL19 CCL2 CCL20 CCL21 CCL22 CCL23 CCL24 CCL25 CCL26 CCL27 CCL28 CCL3 CCL4 CCL5 CCL7 CCL8 CCN1 CCN2 CCN3 CCN4 CCN5 CCS CCT5 CD109 CD14 CD160 CD163 CD164 CD177 CD1C CD200 CD200R1 CD207 CD209 CD22 CD244 CD27 CD274 CD276 CD28 CD2AP CD300C CD300E CD300LF CD300LG CD302 CD33 CD34 CD38 CD4 CD40 CD40LG CD46 CD48 CD5 CD55 CD58 CD59 CD6 CD63 CD69 CD70 CD74 CD79B CD83 CD84 CD8A CD93 CD99 CD99L2 CDC27 CDC37 CDCP1 CDH1 CDH15 CDH17 CDH2 CDH3 CDH5 CDH6 CDHR1 CDHR2 CDHR5 CDKN1A CDKN2D CDNF CDON CDSN CEACAM1 CEACAM21 CEACAM5 CEACAM8 CEBPB CELA3A CEP164 CEP20 CEP43 CEP85 CERT1 CES1 CES2 CES3 CETN2 CFC1 CGA CGREF1 CHAC2 CHEK2 CHGB CHI3L1 CHL1 CHMP1A CHRDL1 CHRDL2 CIAPIN1 CKAP4 CLC CLEC10A CLEC11A CLEC14A CLEC1A CLEC1B CLEC4A CLEC4C CLEC4D CLEC4G CLEC5A CLEC6A CLEC7A CLIP2 CLMP CLPP CLPS CLSPN CLSTN1 CLSTN2 CLTA CLUL1 CNDP1 CNPY2 CNPY4 CNST CNTN1 CNTN2 CNTN3 CNTN4 CNTN5 CNTNAP2 COL18A1 COL1A1 COL4A1 COL6A3 COL9A1 COLEC12 COMP COMT CORO1A COX5B CPA1 CPA2 CPB1 CPE CPM CPPED1 CPVL CPXM1 CR2 CRACR2A CRADD CREG1 CRELD2 CRH CRHBP CRIM1 CRIP2 CRIPTO CRISP2 CRKL CRLF1 CRNN CRTAC1 CRTAM CRX CSF1 CSF2RA CSF3 CST3 CST5 CST6 CST7 CSTB CTF1 CTRB1 CTRC CTSB CTSC CTSD CTSF CTSH CTSL CTSO CTSS CTSV CTSZ CX3CL1 CXADR CXCL1 CXCL10 CXCL11 CXCL12 CXCL13 CXCL14 CXCL16 CXCL17 CXCL3 CXCL5 CXCL6 CXCL8 CXCL9 DAB2 DAG1 DAPP1 DARS1 DBI DBNL DCBLD2 DCN DCTN1 DCTN2 DCTN6 DCTPP1 DCXR DDAH1 DDC DDR1 DECR1 DFFA DGKZ DIABLO DKK1 DKK3 DKK4 DKKL1 DLK1 DLL1 DNAJA2 DNAJB1 DNAJB8 DNER DNMBP DNPH1 DOK2 DPEP1 DPEP2 DPP10 DPP4 DPP6 DPP7 DPT DPY30 DRAXIN DRG2 DSC2 DSG2 DSG3 DSG4 DTX3 DUOX2 DUSP3 EBAG9 ECE1 EDA2R EDAR EDIL3 EFEMP1 EFNA1 EFNA4 EGF EGFL7 EGFR EGLN1 EIF4B EIF4EBP1 EIF4G1 ELOA ENAH ENG ENO1 ENO2 ENPP2 ENPP5 ENPP7 ENTPD2 ENTPD6 EPCAM EPHA1 EPHA2 EPHB4 EPHB6 EPO EPS8L2 ERBB2 ERBB3 ERBB4 ERBIN EREG ERP44 ESAM ESM1 EZR F11R F2R F3 F7 F9 FABP1 FABP2 FABP4 FABP5 FABP6 FABP9 FADD FAM3B FAM3C FAP FAS FASLG FBP1 FCAR FCER2 FCGR2A FCGR2B FCGR3B FCN2 FCRL1 FCRL2 FCRL3 FCRL5 FCRL6 FCRLB FEN1 FES FETUB FGF19 FGF2 FGF21 FGF23 FGF5 FGFBP1 FGFR2 FGR FHIT FIS1 FKBP1B FKBP4 FKBP5 FKBP7 FLI1 FLRT2 FLT1 FLT3 FLT3LG FLT4 FMNL1 FMR1 FOLR1 FOLR2 FOSB FOXO1 FOXO3 FRZB FST FSTL3 FUCA1 FURIN FUS FUT8 FXN FXYD5 FYB1 GAL GALNT10 GALNT2 GALNT3 GALNT7 GAS6 GBP2 GBP4 GCG GCNT1 GDF15 GDF2 GDNF GFAP GFER GFRA1 GFRA2 GFRA3 GGH GGT1 GGT5 GH1 GH2 GHRL GKN1 GLB1 GLO1 GLOD4 GLRX GMPR GNE GNLY GOLM2 GOPC GP1BA GP2 GP6 GPA33 GPC1 GPC5 GPKOW GPNMB GPR37 GRAP2 GRK5 GRN GRPEL1 GSAP GSTA1 GSTA3 GSTP1 GUCA2A GUSB GYS1 GZMA GZMB GZMH HAGH HAO1 HARS1 HAVCR1 HAVCR2 HBEGF HBQ1 HCLS1 HDGF HEXIM1 HGF HGS HLA-DRA HLA-E HMBS HMOX1 HMOX2 HNMT HNRNPK HPCAL1 HPGDS HS3ST3B1 HS6ST1 HSD11B1 HSP90B1 HSPA1A HSPB1 HSPB6 HSPG2 HTRA2 HYAL1 HYOU1 ICA1 ICAM1 ICAM2 ICAM3 ICAM4 ICAM5 ICOSLG IDI2 IDS IDUA IFNG IFNGR1 IFNL1 IFNLR1 IGF1R IGF2R IGFBP1 IGFBP2 IGFBP3 IGFBP4 IGFBP6 IGFBP7 IGFBPL1 IGSF3 IGSF8 IKBKG IL10 IL10RA IL10RB IL11 IL12B IL12RB1 IL13RA1 IL15 IL15RA IL16 IL17A IL17C IL17D IL17F IL17RA IL17RB IL18 IL18BP IL18R1 IL18RAP IL19 IL1B IL1R1 IL1R2 IL1RAP IL1RN IL2 IL20 IL20RA IL22RA1 IL2RA IL2RB IL32 IL33 IL33R IL34 IL36R IL3RA IL4 IL4R IL5RA IL6 IL6R IL6ST IL7 IL7R ILKAP IMPA1 ING1 INHBC INPP1 INPPL1 IPCEF1 IQGAP2 IRAG2 IRAK1 IRAK4 ISLR2 ISM1 ITGA11 ITGA5 ITGA6 ITGAM ITGAV ITGB1 ITGB1BP2 ITGB2 ITGB5 ITGB6 ITGB7 ITIH3 ITM2A JAM2 JCHAIN JUN KAZALD1 KDR KEL KIFBP KIR2DL3 KIRREL2 KIT KITLG KLB KLK10 KLK11 KLK12 KLK13 KLK14 KLK4 KLK6 KLK8 KLRB1 KLRD1 KRT18 KRT19 KRT5 KYAT1 KYNU L1CAM LACTB2 LAG3 LAIR1 LAIR2 LAMA4 LAMP2 LAMP3 LAP3 LAT LAT2 LAYN LBP LBR LCN2 LDLR LEFTY2 LEP LEPR LGALS1 LGALS4 LGALS8 LGALS9 LHPP LIF LIFR LILRA2 LILRA5 LILRB1 LILRB2 LILRB4 LILRB5 LPCAT2 LPL LPO LRIG1 LRP1 LRP11 LRPAP1 LRRC25 LRRN1 LSM1 LSP1 LTA LTA4H LTBP2 LTBP3 LTBR LTO1 LXN LY6D LY75 LY9 LY96 LYAR LYN LYPD3 LYPD8 MAD1L1 MAEA MAGED1 MANF MAP2K6 MAP3K5 MAP4K5 MAPK9 MAPT MARCO MASP1 MATN2 MATN3 MAVS MAX MB MCAM MCFD2 MDGA1 MDK MED18 MEGF10 MEGF9 MEP1B MEPE MERTK MESD MET METAP1D METAP2 MFAP5 MFGE8 MGLL MGMT MIA MIF MILR1 MITD1 MLN MME MMP1 MMP10 MMP12 MMP13 MMP3 MMP7 MMP8 MMP9 MNDA MOG MPHOSPH8 MPI MPIG6B MPO MRPL46 MSLN MSMB MSR1 MSRA MSTN MTPN MUC13 MUC16 MVK MYO9B MYOC MZB1 MZT1 NAAA NADK NAMPT NBL1 NBN NCAM1 NCAM2 NCAN NCF2 NCK2 NCR1 NCS1 NDRG1 NDUFS6 NECTIN2 NECTIN4 NEFL NELL1 NELL2 NFASC NFATC1 NFKBIE NGF NID1 NINJ1 NME3 NMNAT1 NOMO1 NOS1 NOS3 NOTCH1 NOTCH3 NPDC1 NPM1 NPPB NPPC NPTN NPTX1 NPTXR NPY NRCAM NRP1 NRP2 NRTN NSFL1C NT5C3A NT5E NTF3 NTF4 NTRK2 NTRK3 NUB1 NUCB2 NUDC NUDT2 NUDT5 NXPH1 OBP2B OGFR OGN OLR1 OMD OMG OPTC OSCAR OSM OSMR OXT P4HB PADI2 PADI4 PAEP PAG1 PAK4 PAM PAMR1 PAPPA PARK7 PARP1 PCDH17 PCOLCE PCSK9 PDCD1 PDCD1LG2 PDCD5 PDCD6 PDGFA PDGFB PDGFC PDGFRA PDGFRB PDLIM7 PDP1 PEAR1 PEBP1 PECAM1 PFDN2 PFKFB2 PGF PGLYRP1 PHOSPHO1 PI3 PIGR PIK3AP1 PIK3IP1 PILRA PILRB PKLR PLA2G10 PLA2G15 PLA2G1B PLA2G2A PLA2G4A PLA2G7 PLAT PLAU PLAUR PLIN1 PLIN3 PLPBP PLTP PLXDC1 PLXNA4 PLXNB2 PLXNB3 PM20D1 PMVK PNLIPRP2 PODXL PODXL2 POLR2F PON2 PON3 PPCDC PPIB PPM1A PPME1 PPP1R12A PPP1R2 PPP1R9B PPP3R1 PPY PQBP1 PRCP PRDX1 PRDX3 PRDX5 PRDX6 PREB PRELP PRKAB1 PRKAR1A PRKCQ PRKRA PRL PROC PROK1 PRSS2 PRSS27 PRSS8 PRTFDC1 PRTG PRTN3 PSG1 PSIP1 PSMD9 PSME1 PSME2 PSMG3 PSPN PSRC1 PTEN PTGDS PTH1R PTK7 PTN PTPN1 PTPN6 PTPRF PTPRM PTPRN2 PTPRS PTS PTX3 PVALB PVR PXN QDPR QPCT RAB37 RAB6A RABEPK RABGAP1L RAD23B RARRES1 RARRES2 RASA1 RASSF2 RBKS RBP2 RBP5 RCOR1 REG1A REG1B REG3A REG4 RELT REN RET RETN RGMA RGMB RHOC RIGI RILP RNASE3 RNASET2 RNF41 ROBO1 ROBO2 ROR1 RP2 RRM2 RRM2B RSPO1 RSPO3 RTBDN RTN4R RWDD1 S100A11 S100A12 S100A16 S100A4 S100P SAMD9L SCAMP3 SCARA5 SCARB2 SCARF1 SCARF2 SCG2 SCG3 SCGB1A1 SCGB3A2 SCGN SCLY SCRN1 SDC1 SDC4 SELE SELP SELPLG SEMA3F SEMA4C SEMA4D SEMA7A SEPTIN9 SERPINA11 SERPINA12 SERPINA9 SERPINB1 SERPINB6 SERPINB8 SERPINB9 SERPINE1 SESTD1 SETMAR SEZ6L SEZ6L2 SF3B4 SFRP1 SFTPA1 SFTPA2 SFTPD SH2B3 SH2D1A SHMT1 SIAE SIGLEC1 SIGLEC10 SIGLEC5 SIGLEC6 SIGLEC7 SIGLEC9 SIRPA SIRPB1 SIRT2 SIT1 SKAP1 SKAP2 SLAMF1 SLAMF6 SLAMF7 SLAMF8 SLC16A1 SLC27A4 SLC39A14 SLC39A5 SLIT2 SLITRK2 SLITRK6 SMAD1 SMAD5 SMARCA2 SMOC1 SMOC2 SMPD1 SMPDL3A SNAP23 SNAP29 SNCG SNX9 SOD2 SORCS2 SORD SORT1 SOST SPARC SPARCL1 SPINK1 SPINK4 SPINK5 SPINK6 SPINT1 SPINT2 SPOCK1 SPON1 SPON2 SPP1 SPRY2 SRC SRP14 SRPK2 SSB SSC4D SSC5D ST3GAL1 ST6GAL1 STAMBP STAT5B STC1 STC2 STIP1 STK11 STK24 STK4 STX16 STX4 STX6 STX8 STXBP3 SUGT1 SULT1A1 SUMF2 SUSD1 SUSD2 TACC3 TACSTD2 TAFA5 TANK TARBP2 TBC1D17 TBC1D23 TBC1D5 TBCB TBCC TBL1X TCL1A TCN2 TDRKH TEK TFF1 TFF2 TFF3 TFPI TFPI2 TFRC TGFA TGFB1 TGFBI TGFBR2 TGFBR3 TGM2 THBD THBS2 THBS4 THOP1 THPO THY1 TIA1 TIE1 TIGAR TIMD4 TIMP1 TIMP3 TIMP4 TINAGL1 TJAP1 TLR3 TMPRSS15 TMPRSS5 TMSB10 TNC TNF TNFAIP8 TNFRSF10A TNFRSF10B TNFRSF10C TNFRSF11A TNFRSF11B TNFRSF12A TNFRSF13B TNFRSF13C TNFRSF14 TNFRSF19 TNFRSF1A TNFRSF1B TNFRSF21 TNFRSF4 TNFRSF6B TNFRSF8 TNFRSF9 TNFSF10 TNFSF11 TNFSF12 TNFSF13 TNFSF13B TNFSF14 TNNI3 TNR TNXB TP53 TPMT TPP1 TPPP3 TPSAB1 TPT1 TRAF2 TREM2 TREML2 TRIAP1 TRIM21 TRIM5 TSHB TSPAN1 TST TXLNA TXNDC15 TXNDC5 TXNRD1 TYMP TYRO3 UBAC1 ULBP2 UMOD USO1 USP8 UXS1 VAMP5 VASH1 VASN VAT1 VCAM1 VCAN VEGFA VEGFC VEGFD VIM VMO1 VNN2 VPS37A VPS53 VSIG4 VSIR VSTM1 VTA1 VTCN1 VWA1 VWC2 VWF WARS1 WAS WASF1 WASF3 WFDC12 WFDC2 WFIKKN1 WFIKKN2 WIF1 WNT9A WWP2 XCL1 XG XPNPEP2 XRCC4 YES1 YTHDF3 ZBTB16 ZBTB17

Column: 41467_2023_39765_MOESM11_ESM.xlsx-3a-Protein
Genes (1184): AARSD1 ABHD14B ABL1 ACAA1 ACAN ACE2 ACOX1 ACP5 ACP6 ACTA2 ACTN4 ACVRL1 ACY1 ADA ADA2 ADAM15 ADAM22 ADAM23 ADAM8 ADAMTS13 ADAMTS15 ADAMTS16 ADAMTS8 ADCYAP1R1 ADGRB3 ADGRE2 ADGRE5 ADGRG1 ADGRG2 ADH4 ADM AFP AGER AGR2 AGR3 AGRN AGRP AGXT AHCY AHSP AIF1 AIFM1 AK1 AKR1B1 AKR1C4 AKT1S1 AKT3 ALCAM ALDH1A1 ALDH3A1 ALPP AMBN AMBP AMFR AMIGO2 AMN AMY2A AMY2B ANG ANGPT1 ANGPT2 ANGPTL1 ANGPTL2 ANGPTL3 ANGPTL4 ANGPTL7 ANKRD54 ANPEP ANXA10 ANXA11 ANXA3 ANXA4 ANXA5 AOC1 AOC3 APBB1IP APEX1 APLP1 APOH APOM APP APRT AREG ARG1 ARHGAP1 ARHGAP25 ARHGEF12 ARID4B ARNT ARSA ARSB ART3 ARTN ASAH2 ASGR1 ATF2 ATG4A ATOX1 ATP5IF1 ATP5PO ATP6AP2 ATP6V1D ATP6V1F ATXN10 AXIN1 AXL AZU1 B4GALT1 B4GAT1 BACH1 BAG3 BAG6 BAIAP2 BAMBI BANK1 BAX BCAM BCAN BCL2L11 BCR BGN BID BIN2 BIRC2 BLMH BLVRB BMP4 BMP6 BOC BPIFB1 BRK1 BSG BST1 BST2 BTC BTN2A1 BTN3A2 C19orf12 C1QA C1QTNF1 C2 C2CD2L C4BPB CA1 CA11 CA12 CA13 CA14 CA2 CA3 CA4 CA5A CA6 CA9 CALB1 CALB2 CALCA CALCOCO1 CAMKK1 CANT1 CAPG CARHSP1 CASP1 CASP10 CASP2 CASP3 CASP8 CBLIF CBLN4 CC2D1A CCDC80 CCL11 CCL13 CCL14 CCL15 CCL16 CCL17 CCL18 CCL19 CCL2 CCL20 CCL21 CCL22 CCL23 CCL24 CCL25 CCL26 CCL27 CCL28 CCL3 CCL4 CCL5 CCL7 CCL8 CCN1 CCN2 CCN3 CCN4 CCN5 CCS CCT5 CD109 CD14 CD160 CD163 CD164 CD177 CD1C CD200 CD200R1 CD207 CD209 CD22 CD244 CD27 CD274 CD276 CD28 CD2AP CD300C CD300E CD300LF CD300LG CD302 CD33 CD34 CD38 CD4 CD40 CD40LG CD46 CD48 CD5 CD55 CD58 CD59 CD6 CD63 CD69 CD70 CD74 CD79B CD83 CD84 CD8A CD93 CD99 CD99L2 CDC27 CDC37 CDCP1 CDH1 CDH15 CDH17 CDH2 CDH3 CDH5 CDH6 CDHR1 CDHR2 CDHR5 CDKN1A CDKN2D CDNF CDON CDSN CEACAM1 CEACAM21 CEACAM3 CEACAM5 CEACAM8 CEBPB CELA3A CEP164 CEP20 CEP43 CEP85 CERT1 CES1 CES2 CES3 CETN2 CFC1 CGA CGREF1 CHAC2 CHEK2 CHGB CHI3L1 CHIT1 CHL1 CHMP1A CHRDL1 CHRDL2 CIAPIN1 CKAP4 CLC CLEC10A CLEC11A CLEC14A CLEC1A CLEC1B CLEC4A CLEC4C CLEC4D CLEC4G CLEC5A CLEC6A CLEC7A CLIP2 CLMP CLPP CLPS CLSPN CLSTN1 CLSTN2 CLTA CLUL1 CNDP1 CNPY2 CNPY4 CNST CNTN1 CNTN2 CNTN3 CNTN4 CNTN5 CNTNAP2 COL18A1 COL1A1 COL4A1 COL6A3 COL9A1 COLEC12 COMP COMT COPE CORO1A COX5B CPA1 CPA2 CPB1 CPE CPM CPPED1 CPVL CPXM1 CR2 CRACR2A CRADD CREG1 CRELD2 CRH CRHBP CRHR1 CRIM1 CRIP2 CRIPTO CRISP2 CRKL CRLF1 CRNN CRTAC1 CRTAM CRX CSF1 CSF2RA CSF3 CST3 CST5 CST6 CST7 CSTB CTF1 CTRB1 CTRC CTSB CTSC CTSD CTSF CTSH CTSL CTSO CTSS CTSV CTSZ CX3CL1 CXADR CXCL1 CXCL10 CXCL11 CXCL12 CXCL13 CXCL14 CXCL16 CXCL17 CXCL3 CXCL5 CXCL6 CXCL8 CXCL9 DAB2 DAG1 DAPP1 DARS1 DBI DBNL DCBLD2 DCN DCTN1 DCTN2 DCTN6 DCTPP1 DCXR DDAH1 DDC DDR1 DECR1 DFFA DGKZ DIABLO DKK1 DKK3 DKK4 DKKL1 DLK1 DLL1 DNAJA2 DNAJB1 DNAJB8 DNER DNMBP DNPH1 DOK2 DPEP1 DPEP2 DPP10 DPP4 DPP6 DPP7 DPT DPY30 DRAXIN DRG2 DSC2 DSG2 DSG3 DSG4 DTX3 DUOX2 DUSP3 EBAG9 ECE1 EDA2R EDAR EDIL3 EFEMP1 EFNA1 EFNA4 EGF EGFL7 EGFR EGLN1 EIF4B EIF4EBP1 EIF4G1 EIF5A ELOA ENAH ENG ENO1 ENO2 ENPP2 ENPP5 ENPP7 ENTPD2 ENTPD5 ENTPD6 EPCAM EPHA1 EPHA10 EPHA2 EPHB4 EPHB6 EPHX2 EPO EPS8L2 ERBB2 ERBB3 ERBB4 ESAM ESM1 EZR F3 F7 F9 FABP1 FABP2 FABP4 FABP5 FABP6 FABP9 FADD FAM3B FAM3C FAP FAS FASLG FBP1 FCAR FCER2 FCGR2A FCGR2B FCGR3B FCN2 FCRL1 FCRL2 FCRL3 FCRL5 FCRL6 FCRLB FEN1 FETUB FGF19 FGF2 FGF21 FGF23 FGF5 FGFBP1 FGFR2 FGR FHIT FKBP1B FKBP4 FLT1 FLT3 FLT3LG FMNL1 FOLR1 FOLR3 FOSB FOXO3 FRZB FST FUCA1 FURIN FUT8 FXN GAL GALNT2 GBP2 GBP4 GCG GCNT1 GDF15 GDF2 GDNF GFAP GFER GFOD2 GFRA1 GFRA2 GFRA3 GGA1 GGH GH1 GH2 GHRHR GHRL GKN1 GLB1 GLO1 GLRX GMPR GNE GNLY GOLM2 GP1BA GP2 GPA33 GPC1 GPC5 GPKOW GPNMB GRK5 GRN GSAP GSTA3 GSTP1 GUCA2A GUSB GZMA GZMB GZMH HAGH HAO1 HARS1 HAVCR1 HBEGF HBQ1 HCLS1 HDGF HEBP1 HEXIM1 HGF HGS HK2 HMBS HMOX1 HMOX2 HPCAL1 HPGDS HS6ST1 HSD11B1 HSP90B1 HSPB1 HSPB6 HSPG2 HYAL1 HYOU1 ICA1 ICAM2 ICAM3 ICAM4 ICAM5 ICOSLG IDI2 IDS IFNG IFNGR1 IFNGR2 IFNL1 IFNLR1 IGF1R IGFBP1 IGFBP6 IGFBP7 IGFBPL1 IGSF3 IKBKG IKZF2 IL10 IL10RA IL11 IL12B IL13 IL13RA1 IL15 IL15RA IL16 IL17A IL17F IL17RB IL18RAP IL19 IL1B IL1R2 IL1RAP IL2 IL20 IL22RA1 IL24 IL2RA IL33 IL33R IL34 IL36R IL3RA IL4 IL5 IL6 IL6R IL6ST IL7R ING1 INHBC INPP1 INPPL1 IQGAP2 IRAG2 IRAK1 ITGA11 ITGAM ITGAV ITGB1BP1 ITGB1BP2 ITGB2 ITGB5 ITGB6 ITGB7 ITIH3 ITM2A IVD JAM2 JCHAIN KCNIP4 KDR KEL KIFBP KIR2DL3 KIR3DL1 KIRREL2 KIT KITLG KLB KLK1 KLK10 KLK11 KLK12 KLK13 KLK14 KLK4 KLK6 KLK8 KLRB1 KLRD1 KRT14 KRT18 KRT19 KRT5 KYNU L1CAM LAG3 LAIR2 LAMP2 LAMP3 LAP3 LAT LAT2 LAYN LBP LBR LCN2 LDLR LEP LEPR LGALS3 LGALS4 LGALS8 LGMN LHB LIF LIFR LILRA2 LILRB1 LILRB5 LPCAT2 LPL LPO LRIG1 LRP1 LRP11 LRPAP1 LSM1 LSP1 LTA LTA4H LTBP2 LTBP3 LTO1 LY6D LY75 LY9 LYAR LYN LYPD1 LYPD3 LYPD8 MAD1L1 MAEA MANF MAP3K5 MAPK9 MAPT MATN2 MATN3 MAVS MAX MB MCAM MDGA1 MDK MEGF10 MEGF9 MEP1B MEPE MERTK MESD MET METAP1 METAP2 MFAP3 MFAP5 MFGE8 MGMT MILR1 MLN MMP1 MMP10 MMP12 MMP13 MMP3 MMP8 MMP9 MNDA MOG MPI MRPL46 MSLN MSMB MSR1 MTPN MUC13 MUC16 MVK MYO9B MYOC MZB1 MZT1 NAAA NADK NAMPT NBN NCAM1 NCAM2 NCAN NCF2 NCR1 NCS1 NDRG1 NDUFS6 NECTIN2 NEFL NELL1 NFASC NFATC1 NID2 NINJ1 NME3 NMNAT1 NOS1 NOS3 NOTCH1 NOTCH3 NPDC1 NPM1 NPPC NPTN NPTXR NPY NRP1 NRP2 NRTN NT5C3A NT5E NTF3 NTF4 NTRK2 NTRK3 NUDT2 NXPH1 OBP2B ODAM OGN OLR1 OMG OSCAR OSM OXT PADI2 PADI4 PAEP PAK4 PAMR1 PAPPA PARP1 PCDH1 PCDH17 PCOLCE PCSK9 PDCD1 PDCD6 PDGFC PDGFRA PDGFRB PDLIM7 PDP1 PEAR1 PECAM1 PGF PGLYRP1 PI3 PIGR PIK3AP1 PKLR PLA2G10 PLA2G15 PLA2G1B PLA2G2A PLA2G7 PLAT PLIN1 PLIN3 PLTP PLXDC1 PLXNA4 PLXNB2 PM20D1 PMVK PNLIPRP2 PNPT1 PODXL POLR2F PON2 PON3 PPIB PPM1A PPP1R12A PPY PQBP1 PRCP PRDX1 PRDX5 PRDX6 PRELP PRKAR1A PRL PROC PRSS2 PRSS27 PRSS8 PRTFDC1 PRTG PRTN3 PSG1 PSIP1 PSMA1 PSMD9 PSMG3 PSPN PSRC1 PTEN PTGDS PTH1R PTK7 PTN PTPN1 PTPN6 PTPRM PTPRN2 PTPRS PTS PTX3 PVALB PVR QPCT RAB37 RAB6A RAB6B RAD23B RANGAP1 RARRES1 RASA1 RASSF2 RBKS RBP2 RCOR1 REG1B REG4 RELT REN RET RETN RGMA RGS8 RIGI RNASET2 ROBO2 RRM2 RSPO1 RSPO3 RTN4R RUVBL1 S100A12 S100A4 SCARA5 SCARB1 SCARF1 SCARF2 SCG2 SCG3 SCGB1A1 SCGB3A2 SCP2 SCRN1 SDC1 SDC4 SELE SELP SELPLG SEMA3F SEMA4D SEMA7A SEPTIN9 SERPINA11 SERPINA12 SERPINA9 SERPINB5 SERPINB8 SERPINE1 SESTD1 SETMAR SEZ6L2 SF3B4 SFRP1 SFTPA1 SFTPA2 SFTPD SH2B3 SIGLEC1 SIGLEC10 SIGLEC15 SIGLEC5 SIGLEC6 SIGLEC7 SIRPA SIRPB1 SIRT2 SIRT5 SIT1 SLAMF6 SLAMF7 SLAMF8 SLC16A1 SLC27A4 SLC39A14 SLC39A5 SLIT2 SLITRK6 SMAD1 SMAD5 SMARCA2 SMOC1 SMOC2 SMPD1 SMPDL3A SNAP29 SNCG SNX9 SOD1 SOD2 SORCS2 SORD SOST SPINK1 SPINK4 SPINK5 SPINK6 SPINT1 SPINT2 SPOCK1 SPON1 SPON2 SPP1 SRP14 SSB SSC4D SSC5D STC1 STC2 STK11 STK4 STX16 STX8 STXBP3 SULT2A1 SUMF2 SUSD2 TACSTD2 TANK TBC1D5 TCL1A TCL1B TCN2 TEK TFF1 TFF3 TFPI TFPI2 TFRC TGFA TGFBR3 TGM2 THBS2 THBS4 THOP1 TIA1 TIE1 TIMD4 TIMP4 TINAGL1 TJAP1 TLR3 TMPRSS15 TMPRSS5 TMSB10 TNC TNF TNFAIP8 TNFRSF10A TNFRSF10B TNFRSF10C TNFRSF11A TNFRSF11B TNFRSF12A TNFRSF13B TNFRSF13C TNFRSF21 TNFRSF6B TNFRSF8 TNFRSF9 TNFSF10 TNFSF11 TNFSF12 TNFSF13B TNFSF14 TNNI3 TNR TNXB TP53 TP53INP1 TPMT TPP1 TPPP3 TPSAB1 TPT1 TRAF2 TREM2 TRIM21 TRIM5 TSHB TSLP TSPAN1 TST TXNDC5 TYMP TYRO3 UBAC1 ULBP2 UMOD USP8 UXS1 VAMP5 VASH1 VASN VAT1 VCAM1 VEGFA VEGFD VIM VMO1 VNN2 VPS37A VSTM1 VSTM2L VTCN1 VWA1 VWF WARS1 WAS WASF1 WASF3 WFDC12 WFDC2 WFIKKN1 WFIKKN2 WIF1 WNT9A WWP2 XG XPNPEP2 YES1 ZBTB16 ZBTB17
